Paper: PMC4617894
Source: Rummagene, which extracts columns of genes from supplementary tables. Genes are given as human symbols even where the study used another organism, and not in the table's order.

Column: 12864_2015_1984_MOESM5_ESM.xlsx-up-regulated-GeneSymbol
Genes (857): FHL1, ADRA2B, UNG, THRA, CHIT1, IQCK, PCSK6, MT1M, MFHAS1, CD109, GBP2, SLC29A1, ACOT7, SLC48A1, TMEM63A, HHAT, ELOVL6, BHLHE40, WWTR1, CAVIN3, PFKFB2, ABCD1, TRIM35, DHRS3, APOBEC3B, CORO2A, TM4SF1, TMC6, INSIG1, CROT, WFS1, FAM171B, DCSTAMP, PRG2, DAAM1, TFCP2L1, CIRSR, SGCB, MFGE8, CFAP68, HEXA, RILPL1, SPSB1, HAAO, TMTC1, TFRC, MTARC1, GPR157, PTPRM, DHRS1, STRADB, MMP2, SPOCD1, TMEM266, FCMR, CACNB3, SNTB1, SLC26A11, DYRK3, MS4A6E, IFNLR1, DDAH2, SLC15A5, MYO10, PLA2G15, SLC40A1, CD83, BBS5, EPDR1, ATP6V1D, MXRA7, MLLT11, SMPD2, RASGRP3, ARHGAP5, ZFYVE26, C1orf21, SHC4, GFOD1, GPD1, CCDC50, TDRD3, DNAAF11, MT1E, PLEKHA5, DSP, NCKAP1, STUM, BCAT1, MT2A, CD79A, MTFR2, DENND2D, ME3, BBS2, CAVIN1, USP9Y, ADCY3, OSBPL9, ST6GALNAC2, CYBRD1, DHRS11, MMP7, DPP4, LGALS3BP, LRCH1, PRXL2A, RASL11B, ST18, F11R, AK3, GLYAT, OVOL1, ADAM28, ELOVL7, ANKRD36, TLE5, RNLS, DENND2C, SLC5A3, ALDH1L2, SYNC, CHEK1, PLXNA3, ACAT1, MAPK13, PDCD1LG2, ID3, RHOF, NTAN1, MTMR1, GRAMD1B, CTNS, CPE, ATOSA, LXN, GALNS, ABCB4, EBP, PDE3B, FABP5, SLC47A1, FMO4, EPN2, CAPN5, B3GNT2, LAT, ZDHHC21, EIF4E3, HAVCR1, SLC25A23, DENND5B, ADGRG6, ALDH7A1, MTUS1, RASSF4, SLC44A2, DYSF, NPC1, GALNT14, THRB, PRXL2B, FECH, TCTN2, CRABP2, SLC22A16, HSD3B7, ARFGEF3, GCNT2, SLC30A3, UGCG, ATL1, HMGN3, TREM2, DENND4C, MME, PLTP, FBXO38, RRAGD, IKZF2, ERG28, MEP1A, APOC2, PLD3, ECM1, ITPR3, TTC7B, TIPE3, OTUB2, ANOS1, FCGR1A, MREG, SEZ6L2, NBEAL2, CARMIL1, SPRY1, CYP4X1, RHBDF1, USP2, LMLN, PHYH, LRBA, SLC38A12, TMEM117, SLC12A7, TWSG1, DNASE2, KCNMA1, CLIP4, HPGDS, FBXO32, CYSTM1, DRAXIN, GCNT4, KIAA1210, ANKRD6, TBC1D4, BCKDHB, PEBP1, ASPHD1, SLC6A16, RHOBTB2, DIPK1A, GUSB, TM4SF19, TNFRSF21, MT1G, ECE1, SLAMF9, CLMP, MAP4K5, OCRL, VAT1, TPD52L1, CD4, PLS1, TNFSF15, NDUFB9, ITGB5, GOLPH3L, DIRAS2, C1orf198, MADD, GCHFR, MATK, ZNF610, DHRS7, JHY, ATF3, STOX2, IGFBP7, LIF, DNAI3, MARCHF8, SLC23A2, C2, MYADM, HDGFL3, TPCN1, APOC1, TRPV2, NHLRC3, KCNJ5, TRIM2, MT1X, CCNA1, LAYN, TRIM54, CDK2AP1, INTU, KLHL32, F3, MMP8, LAMC1, EPHB1, MNMIP1, STARD4, RPS6KA2, AP1M2, CHMP4C, MGLL, CDKN2A, RNF128, FMNL2, FANCE, MISO1, SLC25A4, AHI1, ARMCX1, TSPAN3, LY75, SERPINB6, MPP7, RETREG1, LDLRAP1, ACAA1, SLC46A3, CIPC, ADD3, CEP70, TIE1, DNAJC1, ATP9A, SC5D, LRRC8A, CRYL1, DNM3, ACOT2, FERMT2, IDH1, GPAT2, CPVL, ACSF2, OXER1, KLK4, OAT, APBB2, KIF16B, CCND1, LDHD, SCCPDH, SCD, SH3RF3, RBM43, DHCR7, SH3RF2, SMIM3, TTC28, DYNLT2B, SCIN, TTC8, PIK3IP1, ACP2, DEXI, EMILIN1, TBC1D10C, USP53, IRAG2, TOB1, GPC4, GATM, NABP1, ARSK, SHB, NAV2, CDS1, OTUD7B, SLC18B1, ANK2, PATJ, SHPK, SECISBP2L, NENF, FRMD4A, SEMA7A, APOE, NCK2, MYL9, AFAP1L1, BCAR1, ZBTB4, SOAT1, LMO4, PAQR8, TMEM91, ATP6V1H, GPR155, STRIP2, ATP8B4, EPHX1, EPB41L1, AKR7A2, SDSL, FUCA1, PDPN, PBX3, RHOC, PER3, BCL2A1, HPGD, CBLB, CAMK2D, GTF2IRD1, DOP1B, CELSR1, CAMP, UCHL1, MYO1D, TBC1D2, P4HA2, P2RY1, LGALSL, PRKCH, ALDH5A1, KCNA2, MT1HL1, TCN2, PERP, MOSPD1, TC2N, OSCAR, NCAPH, NUP210, CLDN12, ENPP4, RGS1, MS4A4A, MOAP1, CLIC2, OSBPL1A, ATP13A2, ACSS2, ANKRD36B, PAM, OSBP2, AK5, LGR4, MAGED1, ACSM3, PNPLA3, HEBP2, GPNMB, PARP15, PAPLN, BEX3, TMEM71, LIPG, CSPG4, TMEM217, COL6A1, PDE8A, MSMO1, PODXL, STARD8, FAH, SLC7A8, ZNF91, PTGDS, HSD17B12, MTHFS, SCG5, PSAT1, CDH23, FARP1, ITGA6, DTWD2, HEBP1, MSRB2, FCHO2, SCP2, DENND2B, DST, HLTF, NIPAL2, PAQR5, FMO5, PPIL6, TFDP2, PGM1, DDO, ADH5, GEM, OR2A4, SERPING1, CMBL, ENTHD1, CHAF1B, TMT1A, TRANK1, STX2, KCTD9, PCBD1, ABLIM3, VEGFB, CFD, CLU, ARHGAP25, CDCA7L, CSF1, ZNF737, GALNT12, BDH1, ATP1B1, DNAJC12, TEX2, ZNF528, PALLD, MAP7, PIK3C2B, SDC3, ITGB3, CDK18, COL8A2, SAMD4A, ITGAE, COPZ2, FDX1, TEAD3, ADAMDEC1, TFPT, THBS3, PIK3CG, FXYD6, GON7, HTRA1, NUDT7, LILRB4, CHPT1, GSDME, CXCR4, DDHD1, GSTM4, TJP1, MTMR4, CD59, PDK3, CALM3, SPATA12, DBI, THEM4, FGD6, SELENOP, DNAH14, STPG1, VWA5A, KCNJ1, CHI3L1, FRRS1, BAG2, WIPI1, PDLIM4, PCYOX1, PRNP, MSR1, PECR, LGMN, BEX4, SLC2A5, CTSK, TECR, DDIT3, DUSP19, NRP2, PLB1, CP, CKB, ACADSB, SLAMF6, KRT79, BDH2, FER1L6, SPATA18, TOM1L1, ALDH6A1, FABP3, PCK2, GMPR, GLMP, MTA3, CYGB, CTDSPL, ALDH4A1, SANBR, BIVM, TIPE1, CD300A, MACROH2A2, MAPRE3, RALA, S100Z, DNASE2B, TIMP3, TMEM140, MAPRE2, TTC23, GDF15, QDPR, FN1, ACOT4, PNKD, SEMA6B, GID4, GREM1, LTBP3, GM2A, GGTA1, CDH1, GSTT1, FNBP1L, TMEM144, CYP51A1, IQGAP3, SLC2A9, PC, HK3, MYOZ1, ARMC9, ACP5, PLEKHA2, SLC6A12, ZNF618, FRMD4B, ANO5, TMEM156, P2RY2, SPTBN1, SIAE, DHCR24, NCEH1, SERPINI1, A2M, HTRA4, AHNAK2, ASAH1, LSS, FNIP2, HMGCL, CD9, UCHL3, MCOLN3, SLCO4C1, DAG1, FAXDC2, ZG16B, LONRF3, AMZ1, NUPR1, FGD5, ATP2B4, ENTPD7, PHKA1, TMEM37, TMEM14A, CCDC125, FKBP9, BPI, CD2AP, DAPK1, PLCD1, MID2, PDK2, PSEN2, FADS2, BABAM2, SPARC, CDC42BPA, RCAN3, SYNGR1, SLC16A10, ARL4D, STS, CPEB2, DYRK4, ALPK3, NDFIP2, PRKACB, CPD, GNG12, DPYSL3, ADTRP, EFR3B, ZNF589, ATP6V0D2, TFPI, CSF3R, MAN1A1, ZEB1, RAB23, ESYT1, SMIM14, SLC29A3, ANGEL1, GPR34, PLPP3, OR2A7, SLC17A5, TSKU, ETHE1, SLC39A13, B4GALT5, DHRS9, CTSD, GJA5, CSTA, TBC1D8, BAALC, ACOT1, MORN2, GNPTAB, CCDC6, MFAP4, FAIM, MFSD12, DCBLD1, ST6GAL1, OPTN, MANSC1, SYTL3, CCL18, COL6A2, ARHGEF12, ERMP1, STRBP, RAP1GAP, NRBP1, MYO6, SMPD1, ICA1, TSPAN13, CNIH3, SLC38A6, GASK1B, SUCNR1, PGBD5, PLXNC1, DMXL1, MARCHF2, MRGPRF, CD276, RMDN3, NQO1, PADI2, CHST15, PPIC, NIPA1, MT1H, SPTAN1, FHIT, IL18, LDHB, ABHD4, PLS3, SIGLEC15, MPC1, LIMA1, CARS2, GNAI1, RELL1, SRGAP1, ALDH1A1, MICAL3, NDRG4, GPER1, SNRPN, MELTF, RSAD2, MMD, ACP6, TNFSF14, KIF21A, SLC4A8, MCU, GALM, KIAA0930, PSD3, SLC28A3, PON2, PHLDA3, WARS1, ITGA3, ARHGEF5, FAM20A, VKORC1L1, EPAS1, NEDD9, PPP2R3A, LPL, CYB5A, TMEM135, SMYD2, TGM2, NDRG1, ATP1B4, ACO1, CTTN, EPS8, PTK2, KLHDC8B, CTH, CPLANE1, LAMB2, GSTM3, TANC2, POPDC3, SKIC3, SOX13, KLF8, RWDD2A, DNAJC5B, ACAT2, SPTBN2, NIPAL4, BAMBI, SNX24, STX18, HAVCR2, NECTIN4, SLC6A8, FAM89B, RAB3IL1, L3MBTL4, SARDH, CYP19A1, EEIG1, GAL, ITPKB, TSPAN15, SULT1C2, TDRD9, GSTM2, ITGB1BP1, KLHL6, TCEAL9, SDS, HSD17B14, TTYH2, C2orf15, SERINC2, RARRES1, SNX25, SCARB1, TNFSF8, PECAM1, NCS1, FAM20C, SLC6A7, NR1H3, MINDY1, KCTD7, CLVS1, MICAL1, SLC39A10, NFIA, MGST2, RGS20, ZNF382, BMPR1A, IVD, BCL2L1, RAI14, MPC2, SPIRE1, FAM114A1, EHD3, SLCO4A1, HS6ST1, DUSP14, MGST3, SLC1A4, GIPC3, RBP1, TMEM254, NRIP3, CXADR, KATNAL1, NUDT17, RASGEF1A

Column: 12864_2015_1984_MOESM5_ESM.xlsx-down_regulated-GeneSymbol
Genes (466): PTGER2, TLR8, NEMP2, GSAP, GK3, MSC, EYA3, CCL24, IL3RA, SSBP2, NOTCH1, ABCG1, MCOLN2, ITGAL, JAK3, SLCO3A1, GCH1, ARRDC4, CD1B, RIPOR2, CCL23, NT5E, PDK4, HBA1, PLSCR1, FCN1, DDX18, HSD17B10, EPB41L3, PNPLA1, ST8SIA4, MOB3C, CARD16, GLIS3, SAMSN1, RIOK1, FKBP5, NUP205, NEMP1, ZC3H12A, ARHGAP26, CD14, SLC25A37, NLRP3, RMI1, SYT11, SP4, PAK1, TACSTD2, CMSS1, HPSE, IL10RA, C21orf91, GPR35, LST1, LILRA1, OTULINL, POLR1B, SCLT1, INHBA, VDR, CCDC175, HNRNPR, DOCK4, TMEM150B, CCR1, FPR2, SLC7A11, PRPF19, PRDM1, RRS1, TANGO6, LILRB1, STEAP4, FGL2, PCOLCE2, MPHOSPH6, SEMA4D, LRRK2, TMEM216, RARA, CFP, AIF1, CISH, FPR3, ALYREF, TNF, IDO1, TNFAIP8, ANKRD12, DOCK10, EXT1, ACP3, RNF144B, IMPDH2, TRAF1, GAPT, ADAP1, WDR89, NUP88, NFKBIZ, CD1A, POLA2, ZSWIM4, ANPEP, FCER2, ACVR2A, TNFAIP3, GPR162, LMNB1, PTGS2, SMCHD1, TIMP1, CMTM1, EVI2A, KCNA3, AK2, CD101, HLA-DPB1, SLC43A2, IL1A, GPR141, GPR132, ADGRD1, NOC3L, NAMPT, KCNJ15, DDX39A, DNER, AQP3, GLT1D1, PDCD11, LRRC8C, NFKB1, LSM6, IL1R2, KSR1, ADORA2A, AGPAT5, KDM6B, CRIM1, BRCA2, NID1, IL36B, MRC1, CYP2S1, PUM3, PLEKHM3, SOCS3, CCL1, MGAM, MS4A1, TSHZ3, TRMT13, IL6, CD80, CASP5, UST, LTBP2, NOD2, CSF2RA, HIP1, SERPINA1, ITGA4, RCC1, EREG, NSUN6, PIK3R5, LILRB2, SRXN1, SLC22A4, TNIP1, KCNRG, STK17B, ADAMTSL4, BCCIP, PXK, MPEG1, IER3, KLF4, CREB5, H2BC21, IL27RA, NCOA5, FCGR2B, DUSP6, TMTC2, ZNF710, COTL1, WNT5A, MCEMP1, CLEC6A, TRIM13, ANKRD22, ICOSLG, CLEC5A, IRAK3, DPYD, MTF1, NLRP12, TBL1X, CLEC10A, ADA, H4C14, NOP2, CXCL2, AHR, POU2F2, WDR74, PRR3, CDCP1, NLRC4, BCOR, FFAR2, NDP, CHORDC1, TARP, TFPI2, SEMA4A, FKBP4, IL1RAP, PPBP, VCAN, S100A12, PSTPIP2, DDX21, CD93, DOCK2, ADGRE3, IL2RA, FMNL1, PADI4, HELB, SGPP2, RASGRP1, RNF19B, NUP107, THBS1, ATAD5, HS3ST3B1, MAFB, ABCA6, SLC41A2, SPINK1, C3, RESF1, MARCKS, CD226, CA13, OR52K1, OLR1, BACH1, CLEC4A, RTN1, LAMP3, HCAR2, CCR2, NUP35, FUBP1, BZW2, FLVCR2, NAIP, BIRC3, MYC, CD1E, FOS, STAC, ZNF146, GNA15, CHML, SERPINE1, GAGE12C, LACC1, GP1BA, TASL, PTAFR, WWC3, CORO1A, GCA, ING3, GEMIN5, CCL7, ENC1, TREM1, WDR3, SELL, SERPINB2, TET3, DTWD1, ITGB8, IGFLR1, JAML, PTX3, IL7R, SINHCAF, GPR84, SKIL, AREG, RPIA, CSGALNACT1, MOB3B, CD1C, TAF4B, TIGD1, NUBP1, TADA2A, LAT2, PRMT3, BST1, CXCL6, ITGB7, TLE4, CXCL8, DPH6, MAP3K8, RTL5, NCAM1, CASC3, SCIMP, HCK, TMEM131L, CEP85, EBI3, CCDC170, DOK2, NOL11, CASP1, CCL20, CCL4, ASPHD2, DAPP1, ABTB3, FCAR, BCL3, IRF4, RHBDD2, SLC2A6, STAG1, NCR3LG1, CXCL10, S100A8, ZNF615, CTPS1, IL1B, SMAP2, CCL2, PARM1, CA12, CSF1R, CAMK1, PTPN2, TMEM236, L3MBTL3, CASS4, ZNF22, NFKBIA, F5, SIGLEC10, NUDCD1, HLA-DPA1, BACC1, SKA3, PLAC8, RCC2, BRIX1, PUS7, MYO1G, RUNX1, NT5DC2, CSF2RB, ETS2, CIITA, H2AC18, CD300E, GMEB1, CXCL3, TGFBI, HLA-DRB5, CTNNAL1, RUVBL1, OR52K2, ZNF217, URB2, PDE4B, BMAL2, CLDN1, SLAMF8, GPR68, LYN, CLEC2D, TAPT1, CNTRL, NF1, CCR7, SKA2, MS4A7, PID1, SERPINB7, TTLL4, PIGW, NDRG2, SLFN11, NUP93, SPRED1, PCNX1, PDE7A, STAB1, DGAT2, POLG2, IL6ST, MILR1, EXOSC2, CLEC4D, TRPS1, HLA-DRA, TCF7L2, POR, TNIP3, NOLC1, CLEC4E, RHOU, PIGM, HSD11B1, RNASE2, IRF1, MB21D2, MXD1, MUCL1, BRWD3, CXCL5, CGAS, QTMAN, TPST1, LYAR, CD180, CXCL1, PER2, UTP20, RPS6KA5, STING1, GPHN, NFKBIE, SOBP, CLEC7A, TET2, N4BP1, EEF1A1, RGL1, MICAL2, HBB, MCM7, TLR2, SIPA1L2, NETO2, CXCR2, MDM4, CRLF2, CMKLR1, SF3B3, ATP8B1, GTF2H2, TRIB1, MSL2, CD209, HMGN2, FPR1
